Paper: PMC7286113
Gene lists read by software from the paper's tables and supplementary files (Rummagene). Names were converted to human gene symbols, whatever the organism studied; row order is not kept.

Column: ol-20-01-0123.nxml--Gene
Caption: 480 (Roche Diagnostics). The sequences of the primers used for RT-qPCR are shown in **Table II**  Primers used for reverse transcription-quantitative PCRGAPDHForwardReverseCCL3CCL5CCL17CCL19CCL21CCL22CXCL10CXCL11CXCL12
Genes (10): CCL3, GAPDH, CCL22, CXCL10, CCL17, CCL21, CCL19, CCL5, CXCL11, CXCL12
